Source: Rummagene, which extracts columns of genes from supplementary tables. Genes are given as human symbols even where the study used another organism, and not in the table's order.

Genes (14): DYRK1A KATNAL2 LRP2 ADNP SCN2A CHD8 TBR1 ARID1B SETBP1 CTNNB1 POGZ GRIN2B SYNGAP1 ZNF292
Column: v1.xml-Table_2-Genea_b

Paper: PMC4077788
